Paper: PMC13753672 (part 43 of 61)
Source: Rummagene, which extracts columns of genes from supplementary tables. Genes are given as human symbols even where the study used another organism, and not in the table's order.

Column: PTR-40-6154-s001.xlsx-Sheet1-Unnamed_136
Genes (1477): SWT1, CRELD1, PCLAF, CCNC, SPAG9, PRR14L, MATR3, CCNL2, NLRP2, SLC35A3, LRRC55, MBNL2, RAD54B, DMXL1, LNPEP, GORAB, NABP1, PDE4B, LIN28B, ARL15, SMARCAD1, PWWP3B, ELAVL2, MRPL50, MMP8, SENP6, CCDC89, PYROXD1, NPPB, FAM111A, CASZ1, HECTD2, C1GALT1C1, INSL3, BLM, TCEAL8, PRR33, TGFBR1, CEP57, NAPB, PHF6, POSTN, DDX46, MSS51, S1PR1, TBL1XR1, ITGAV, ARHGAP20, ESCO2, CEP70, EEA1, SCLT1, ICE2, TGS1, CFAP69, TBC1D32, DHX36, PHYHIPL, KIF14, HACE1, EMC2, FANCD2, ELMOD2, ORC4, FERMT3, PPM1K, RC3H1, BIRC6, STAG2, ALMS1, LEKR1, ACVR2A, ZBTB10, THOC1, CRYBG3, XRCC4, CREBRF, CCDC50, PUS10, CIBAR1, TGFBR3L, MAST1, PKP2, CCP110, ZSCAN30, EIF3E, MTM1, GAS2L3, ERI2, OTUD4, UGGT2, TPX2, TBC1D15, TUBGCP5, YTHDF3, TMEM263, PRRG1, CEP350, MBNL3, THSD1, SYAP1, GRPR, PICALM, HAUS6, CHD6, OTUD6B, SMC1A, FAM13B, HNRNPH1, XPR1, NSUN6, JAK2, HMGB2, PLSCR4, SF3B1, CDCA2, GSTT1, DMTF1, MIS18BP1, SENP8, SHPRH, EGF, EML5, TTBK2, STC1, RIF1, CAV2, TSC22D2, NUF2, MAN2A1, REXO5, KIF5B, DNTTIP2, ZC2HC1A, UGCG, NSD1, DHX9, STEEP1, ATP11C, SBNO1, MPHOSPH10, PLS3, CNTD1, RB1CC1, RTTN, ARHGEF39, PLEK, ARFGEF1, CGGBP1, PRKD3, APC, DHRS9, CEP170, SMC3, UBA3, PAPOLG, SRSF5, SAMD9L, TSPAN2, DDX3X, DRAM2, RAPGEF6, CD33, ZBTB41, LPAR6, KIF20B, PPM1H, NACA, BATF3, CENPP, GBP3, USP16, MOB1B, RTL1, USP9X, PNISR, CNTLN, TENT5A, CKAP2, BOD1L1, VGLL3, SLC15A2, MDM4, PTCH2, VNN1, TRPM7, SUZ12, RORA, CWC27, H3C2, HECTD1, DPY19L4, SPON1, ADAM22, ZMAT1, CHM, TASOR2, SASS6, DRC8, ANKRD28, EHF, RSF1, OXR1, MASP2, CWF19L2, CCDC141, CALM2, RBL1, G2E3, NAT2, PIKFYVE, CLOCK, HMMR, ATL2, TFRC, FEM1C, IL13RA1, CYGB, CWC22, PAK3, SMC6, KYAT3, FOXN2, HNRNPR, TRAPPC8, ARHGAP19, PDCL, USP45, CFAP100, DLD, GNPDA2, UPRT, MIOS, CEBPD, YTHDC2, SSB, YES1, REL, PRRX1, KRR1, AFF4, CD80, RUNX1T1, SUMO1, GGPS1, MUC2, UTRN, CLK4, MBIP, NEK7, PMS1, BPNT2, PDS5B, MTX3, NPAT, EIF2S2, SLK, CCDC169, PPIP5K2, FAM76B, SMAD9, CEP57L1, PHF20L1, HNRNPH2, SAMTOR, MASTL, KTN1, MBNL1, RPF2, KNL1, TMX1, BRCA2, SETD2, HOXD4, CTDSPL2, SMG1, TBC1D12, CFAP97, CYRIB, MID2, CEPT1, NBN, MYBL1, CPNE3, SERPINI1, VPS50, APOOL, ABCB7, SRSF3, VPS13A, TAB3, ABI3BP, CSF2, GABPA, VPS54, SNRNP48, FOS, KANSL1L, ANKRD16, CNOT7, LCORL, PRPF38B, CENPI, FAM229B, AMOT, UBN2, ZNF260, WDR5B, MOB4, TATDN1, YOD1, AMMECR1, FXYD1, NUCB2, CDKL5, AURKA, CEP192, DENND10, OGT, TMTC3, CCAR1, KIF21A, ODR4, STYX, JMJD1C, SLC66A3, KCNN3, PIK3C2A, FLRT3, BTBD8, RADX, MCAM, REXO2, WAPL, PLA2G4C, CFB, MTCP1, PPBP, PPP1R3B, CCDC47, OTOGL, ESF1, SNX13, AKT3, KLHL23, HAPLN3, XPO1, VCAM1, HERC6, RSBN1L, IKBIP, SPRY1, CKAP5, SEPTIN10, SCYL2, NEIL3, RAB8B, EGR2, KIZ, MIIP, RBM26, CHD9, CTSO, SERPINC1, FBXO48, TET2, PDP1, SLX4IP, YME1L1, MTMR6, ARHGAP18, DIAPH3, MAP3K15, ETAA1, MAP4K5, FANCI, SCAI, TAF13, PDIK1L, SKIC3, RALGAPA1, CCDC15, FAM8A1, KAT2B, PDCD4, THOC2, RNASEL, ARL5B, RBBP8, JAK3, MEIOB, SLFN5, FKTN, ASPM, ARL6IP1, NCAPG2, GJB5, SLC25A36, SRBD1, ALPK1, H1-3, LUC7L3, PSRC1, LRRCC1, NOD1, BDKRB1, GDPD3, ORM1, VPS37A, USP53, PARPBP, SLC16A4, ASH1L, SPOPL, MAML2, ARL5A, ORMDL1, GUF1, RSRC2, UBR3, FANCB, SNAPC3, INHBA, PPWD1, ERCC6L2, ZMYM5, EIF2A, CCL11, TRIM23, ID2, PTGS2, DNAJB4, UBE2Q2, COL28A1, PTPN4, DIRAS2, NBEAL1, ERBIN, AP1S3, CD24, NPFF, PAXBP1, NXF3, TIPE1, PLA2G4A, TSGA10, CCDC148, TMEM167A, ATP2B1, FIGNL1, NPR3, ZBTB11, TIA1, LSMEM2, FMR1, ARGLU1, RNF150, SH3BGRL, PNPT1, SUSD1, PGGT1B, RBM25, CCDC39, FNDC3A, KPNA3, FMOD, SCAPER, ZGRF1, RBP2, CHIC1, PLAC1, CLASP2, HECA, LOX, NR3C1, ADAMTS9, MYNN, PHKB, PLAC8, EIF5A2, RNF146, MUC1, E2F5, RAB27B, LRIF1, RBM39, DCUN1D1, RASGRP3, SUCLA2, SLC18A2, SMIM10L1, TXLNG, GOLPH3L, HAUS1, HSPA12A, TRIP12, FAS, TMEM87A, LNPK, IFT74, KLF12, SUCO, MPP7, CKAP2L, POLR1F, KLHL7, SP4, TNFRSF13C, MED13, SACK1D, MLLT3, GCC2, ZBTB18, DEK, H2BC9, PHIP, NUDCD1, RPL7, TCEAL9, ZFHX4, CDO1, RNF170, PDE1A, TTK, PSD3, FAM135B, TNFAIP8, NIFK, ERCC6L, PRR11, TRIM59, SELENOT, PARG, STIL, ROCK2, CRIM1, ROCK1, CDC25C, LRR1, ZNF292, UPF2, FAM135A, TROAP, MAP9, RBMS3, SPICE1, GNPNAT1, BRCC3, HIPK3, TFPI, GNAI3, DLGAP5, PRPS2, CDKN2AIP, PYROXD2, S100A7A, FXR1, PPP1R12A, CCDC14, MARCHF7, PPIG, SLC25A27, CNGA2, DSE, BRIP1, LUC7L2, CDC42BPA, PIGA, PSIP1, MOSMO, LYPLA1, RAP1A, DYNLT3, SARNP, EIF3A, ZKSCAN8, MIER1, ATR, PRKG2, RLF, TARDBP, MGA, CCDC152, SLC25A40, NCAPG, CALCRL, MALT1, ZBED6, PGBD1, MPHOSPH8, RNF2, OSMR, MAGT1, PDS5A, HYCC2, ZDHHC20, AHNAK, NIPAL1, TMF1, IZUMO4, DIPK2A, PKNOX2, HMGN3, CACNA1C, CCDC66, TRMT10C, ERAP1, MTRF1, RIOK2, TANK, CLK1, DBF4, IREB2, SNAP23, CRBN, KLC3, MNS1, P4HA3, ADAM12, MKLN1, HNRNPA3, ZIK1, TRIP11, CYFIP2, ERCC6, GGH, ACAP2, DSTN, PEG3, PPP4R3A, ANKRD12, ARHGAP29, CETN2, DDIAS, MITF, CDC50A, BRAF, IGIP, BTBD7, FCHO2, TMEM191C, ATG10, ACBD5, PLOD2, SPP1, NDC80, ATM, GPRASP3, CDKN3, SVEP1, IL1R1, TRIM33, CCNG1, CNEP1R1, ULBP1, JAG1, STXBP4, TUT4, TTC14, KDM7A, HTRA4, C1D, CCNT2, RBM7, RDX, GGT7, RTKN2, GMPS, CENPQ, ATG4A, CAPZA2, PPP6R3, HIF1A, HLTF, CIP2A, SMCHD1, SLC12A2, ATAD2B, ZNF431, RPGRIP1L, USP1, PHLDB2, PPP2R3A, EIF4A2, ODF2L, KIDINS220, IMPACT, SCFD1, HYLS1, NAB1, SLC35G2, DCP2, PCNP, RAPH1, PRIMPOL, ATAD1, ACTA2, CCNB2, MAGI3, CDKN1B, PTX3, NFAT5, NPM1, ZNF148, TRIM43, MMGT1, TIPARP, TRPS1, ZCCHC7, IPO11, LARP4, ZC3H15, MSMP, PRKDC, MBTD1, SPC25, TLE2, RFX7, MANEA, ZFPM2, LSMEM1, ARHGAP11A, ABCA5, IKZF5, EFCAB7, HSP90AA1, OVGP1, LIN7C, CBX5, MORC3, ZNF445, CNTRL, RO60, BCL2L15, CCDC18, ANKRD1, PUS3, SRSF11, IDI1, SETBP1, CENPF, VPS13B, RSL1D1, ETFRF1, TERF1, NEMF, ADAM10, NAA30, RASA1, TMSB4X, ARFIP1, STAG1, TUG1, KIF23, ZBTB26, OSGIN2, STXBP3, ITGB3BP, CLVS1, FHL1, TMEM68, USP15, IFT88, DRP2, QSER1, CENPE, ASAH2, BMPR2, LZTFL1, UVSSA, PIF1, N4BP2, PI15, PRUNE2, IPO7, TCP11X2, RAP2C, CALML4, ATXN1, PLCB1, TTC33, CSDE1, UGP2, KIF4A, CFAP43, NPAS4, CASP12, AKAP9, PNRC2, REV3L, DST, CELF5, CYP39A1, KIN, FGF7, TRNT1, GLCCI1, LCN2, DMAC2L, TRMT11, ZKSCAN2, MIER3, CCDC25, FANCL, HOOK3, ZDHHC2, SLTM, CENPC, AMT, HELLS, SMARCA5, MYO9A, DDX50, SHCBP1, SYNE2, IQCB1, AFTPH, UBA6, ZC3H7A, RLIM, PLAG1, SPACA6, CSGALNACT2, MKI67, BRWD3, TMEM106B, CHD2, TEX30, ATF2, CEP295, USP32, MROH2A, SNX5, TDRKH, CENPA, POU2F1, DOCK4, CFAP210, ITGA1, STARD6, C1GALT1, SENP7, TMEM170B, EIF2AK2, TOP1, ZEB1, DENND1B, BTAF1, RNF141, UPF3B, RPS6KA5, ARSK, ECT2, RC3H2, OGN, ADAMTS6, MED14, KCNIP4, ZC4H2, NRIP1, MAD2L1, NBEA, PCDHGC5, ZBTB1, WASHC4, FAM13C, RAB11FIP2, TOGARAM1, ZMYM1, UBE2V2, MACF1, ZFP37, TTC3, INHBB, GEN1, NEDD1, TLR7, ALG11, GNG3, ANGPT1, ARRDC3, ZMYM6, HPF1, ZEB2, DDX60, USP47, ZMYM2, KNTC1, SDCBP, POLQ, SMC5, GREM1, BUB1, APPL1, KRCC1, ZC3H12B, MOSPD2, SLC7A3, AP5M1, CSPP1, HYKK, LYSMD3, STEAP4, FNIP1, SOWAHC, LPP, MSH3, PP2D1, ARID4A, MYSM1, FBXO11, CCNA2, PNPLA8, ZFC3H1, SMIM15, LMO7, SYCP1, NFIB, GXYLT1, PTEN, PKN2, TNKS2, AP1S2, RFC1, SECISBP2L, IRF5, TAF1, VBP1, ETNK1, SREK1, CAPN7, BDNF, AASDHPPT, ARSJ, MSANTD4, DEPDC1, ATL3, LMTK3, XRN1, EIF2S1, ADAM33, XIAP, GTPBP4, RPS6KB1, PKD2, CD247, NR2F6, TRIM17, DPM1, PGAP1, VCAN, NEK1, ABCD2, DHX15, NCK1, CAV1, ZWILCH, SGO1, CHD1, SYNE1, CDC14A, NEMP2, MAPDA, SACS, FPGT, TNRC6A, INTS8, LMBRD2, TRIM43B, CEP85L, KIF2C, EGR1, PUM2, AP4E1, CASP4, PPP2R3C, PCMTD2, PTPN13, ATRX, RMI1, ADAMTS5, ZBTB20, SPIN4, PIBF1, SKA2, SDHAF4, KPNA2, OXCT1, RB1, ALG6, EPC2, NEXN, PANK3, SLF1, CEP83, FGF23, SLIT2, COL20A1, STX11, ZBTB6, UEVLD, MPP2, LGALSL, HACD4, NUCKS1, GPR88, DCN, CCDC90B, CCDC186, GPR75, SV2A, MGP, ZFX, NOX4, SH2D3C, SHOC2, SAMD12, ATAD2, MTF2, CHMP4C, SPATA9, BIRC5, PRC1, HEY1, SAMD5, PTAR1, SAP25, KRIT1, IFT81, ARID4B, EDEM3, GBP7, IL11, EEF1AKMT2, CP, ARHGAP12, IL6, PBK, CNOT6L, ZZZ3, BMPR1A, CPEB2, CCNL1, GPCPD1, BMI1, N4BP2L2, MTRF1L, ANKLE1, PTBP3, CYLD, FASTKD2, DZIP3, SSR3, MTMR7, NGLY1, AHR, CEP128, RWDD3, CHUK, GDA, OSBPL8, CPAP, BCLAF3, RBM41, PHC3, CHORDC1, FLRT2, ZFAND1, HAS1, TRO, KIF15, ZDHHC21, RRM2B, ESCO1, PLEKHA4, RANBP6, TAGLN, GPRIN3, TRDMT1, TMEM161B, SPATA1, GHR, COPS2, TSLP, BBX, LIN9, FANCM, SFMBT2, KIF20A, PPIL4, ZFYVE16, ACTR6, TIPIN, PTBP2, LIMS1, KLHL28, HSP90B1, CCDC77, SYNCRIP, BDP1, EID3, CD2AP, ADAMTS12, PPP4R3B, POLK, CPD, LRRK2, DLX1, H3C14, CDC7, CCN2, RAD18, LPAR4, ZC3H12C, PREX2, PPP4R2, GBP4, CAPS2, GTF3C3, TSPYL4, ZMYM4, ARL13B, CEP152, TBC1D8B, EXOC5, FAR1, CYP27B1, FUNDC1, CNOT6, MMP13, NKTR, ZFAND6, FAM199X, ALDH6A1, MTREX, NRBP2, STK17B, AGTPBP1, GCNT4, BCLAF1, CCDC112, PCSK2, ANKRD26, HMGN5, KIF18A, TAF1D, DCHS2, AHCTF1, ITCH, FRK, FBXO5, ABHD18, AMN1, SHLD3, IFIT2, SNAPC5, TOP2B, RNASE4, THRB, NSRP1, FILIP1L, EVI5, SLC25A46, PKIA, TAOK1, AMD1, NCKAP5, LMOD1, RND3, CREB1, PPP1CB, ADHFE1, CD46, ADH1A, AGO3, PRSS27, DCLRE1C, RHOBTB3, IFITM1, HP, CPEB4, RGS5, NRG4, CFDP1, TAX1BP1, ZBTB38, SPDL1, PALS1, NOL8, MIPOL1, SETX, INO80D, KDM6A, HSPA13, LRCH2, STRN3, CEP135, MYEF2, MYCBP2, SORBS2, MR1, TIMM21, ZBTB37, HAUS3, SERPINB2, DDX52, CEP55, ECHDC1, KATNBL1, TBX18, STK3, DYNC2H1, CENPL, ARHGEF6, CCNE2, FKBP3, JAM2, GRIA1, DOP1A, IFITM5, VCPIP1, MTERF2, PKD2L2, FST, RABGAP1L, GREM2, ZFP62, KIF11, ARMCX4, KDM5A, BORA, ABCG2, TOP2A, PCDH19, PTN, DMXL2, ATP13A3, TMEM45A, ORC3, HMGB1, BRCA1, SLC24A5, USP34, DENND4A, RAP1B, SOCS4, FERMT2, RASA2, ATP11B, PCM1, SEPTIN7, CEP72, RBMX, SLC4A7, CHEK1, RPGR, PRP4K, CEP290, WNK3, BZW1, NXT2, USP33, WT1, BIRC2, DTL, RNPC3, PEG10, IFI44, ZRANB2, ADGRD1, SNAPC1, MINDY2, SRSF10, AFAP1L1, PJA2, ASPN, UBE2C, U2SURP, PDE5A, UBE3A, SIRT1, PRPF39, SNX16, RAD17, CCNB1, CEP162, IFT80, CSE1L, NUP43, PCF11, CHML, CSNK1G3, NIPBL, YY2, AKAP7, GMFB, ZRANB3, EXOSC9, ARHGAP5, CALHM5, CARF, ASCC3, DNAJA1, NAA15, ATP7A, PURB, TEX9, CHRD, MYO1A, ADAMTS1, OSBPL9, METTL4, NFYB, CDC27, CETN3, MTURN, DNM1L, AGER, TMX3, UBXN2B, CKS2, EEIG2, CDADC1, RSBN1, NHS, MAP3K2, FSBP, DLX2, SACM1L, ZSCAN26, ARL14EP, PLK4, XPO4, RNFT1, ETV1, RPE, OSGEPL1, EPM2AIP1, MTFR2, WSB1, WWP1, EREG, FAR2, SLC9A9, KLHL9, AKAP11, HCN3, DENND4C, PHF3, VEPH1, CBX3, RFX3, TYW5, CCDC138, F8, TRAPPC2, TRA2B, ZUP1, CASP8AP2, RANBP2, OAS2, INTS6L, CASD1, VPS35, MAP2, RP2, ONECUT2, HERC4, TCF4, BRDT, RESF1, HDAC2, TPM4, ABCE1, MOSPD1, IKZF2, MAP4K3, MIB1, INTS6, PABIR2, CAPRIN2, UBE2W, GBP6, SLC1A3, KBTBD8, PAPPA2, TMED5, PNN, DIAPH2, GOPC, SEPTIN2, TRA2A, ANLN, VPS4B, DSEL, CC2D2A, TAF9, PCMTD1, FBXL5, PIGN, SUV39H2, NUSAP1, NUDT12, ZHX1, CUL5, ERRFI1, DOCK11, SMC2, MAPK8, IGSF6, ANXA1, SP3, VAV3, CASP1, RGS2, RPS6KA3, GPR85, TRMT13, ACTR2, LDB3, WRN, ATAD5, NHSL2, TPR, RICTOR, CCL28, FNDC9, SCOC, JRKL, PRPF40A, CCDC88A, ZBTB33, KANTR, IGF2, NMD3, MSI2, ALKBH8, IFTAP, GOLGA4, KNSTRN, RAB18, BRWD1, FBXO30, TBC1D19, MYL9, IGF1, CCDC82, SUSD2, PBRM1, GLMN, FYTTD1, HGF, CREM, HDX, AVL9, GPBP1, PLCB4, CHMP5, POLA1, TASOR, FABP4, SLF2, HERC1, CEP112, TAF9B, WDR43, NOP58, SANBR, CLSPN, IL1RAP, TBCE, FNBP1L, SMC4, QKI, SMARCA1, USP2, CCN1

Column: PTR-40-6154-s001.xlsx-Sheet1-Unnamed_137
Genes (310): TUBA4A, CALR3, ADGRB1, GAA, RND2, COX6A2, CSF1R, PCDHGB4, PTPRN, GSTO1, SLC48A1, CD68, KRT8, PLBD2, TMEM17, TTYH2, LIMK1, ATP13A4, CIB1, SLC6A9, VAT1, SLC25A1, ALG1, MARCHF10, FAM180A, SLC16A5, PTRH1, RRP9, NAGPA, ZXDA, RAB20, MPV17L2, PSCA, HSD3B7, NKAIN1, IL12RB1, CNGA3, TENM4, CBR3, PLIN2, TINAGL1, DUSP9, SLC11A1, DBP, ITGB2, ALDH3A1, UPP1, CYP26B1, CSTB, ADCY7, COPRS, TMEM150A, BLVRB, SLC20A1, GSTA3, CMKLR1, MFSD6, MMP14, BRI3, P2RX6, SYT7, CCL8, GDPD1, ZBTB7C, CYSTM1, ARHGAP22, AGT, TAFA5, IL27RA, ADAMTSL4, CCDC30, TAF6L, H3C15, SSTR5, EPPK1, ATP1A3, LRRN4CL, NPC1L1, DISP3, FGFBP1, AGRP, SERPINA9, TRIM63, XYLB, PKD1L1, GRN, TXNRD3, NXPH4, IGFBP6, KRT76, COL14A1, AQP1, BHLHE40, IFI30, ABCC4, TM7SF2, TOM1, CNDP2, GBA1, HPDL, KRT13, VWF, FGF21, ATP6V0B, TREML4, POR, PAQR7, NAGLU, TMEM63C, HOMER3, BDH2, SLC25A33, MIF, AQP5, LIPA, ATP6AP1, DLGAP1, CDSN, FAIM2, TMEM132A, OIT3, SLC39A4, ZDHHC14, TALDO1, FOLR1, TNS4, TMEM278, TLCD3B, ATP8B3, P2RY2, KRT5, WFDC3, DNASE2, BHLHE41, ATP2A3, KLK10, LRRC27, B3GNT8, LAMP1, CDK18, PCDHGA9, DNMT3L, NUPR1, CIART, PKP1, IP6K3, LONP1, PLET1, ABCB6, ANO1, TRNP1, SCO2, PLB1, GPR146, PNPLA2, SLCO4A1, GPR39, SCD5, ZFPM1, APOH, GPATCH3, TYMP, GLA, GSTA5, SLC1A2, LOXL4, LIPG, LAMTOR1, KRT16, CTNS, SLC35E4, CD74, PDE2A, MGLL, LAYN, LRRC14B, DTX4, SOAT2, EPS8L2, NHP2, NR1D1, AMDHD2, GPAT3, FTL, GNPDA1, SMOC2, GJC2, TMC8, ALPI, SORCS2, UGT1A1, CAMK2A, IL34, SEMA5A, ALOXE3, ACOX2, CLBA1, ARHGAP44, ACSBG1, SRM, SLC38A7, TGM2, PMEPA1, OLFM1, AOC1, PHOSPHO1, GSTA2, NMB, AMPD3, GIPC2, TECTA, MYO5B, SEMA4D, NEU1, MMP9, CCL24, CHPF2, CGREF1, SLC5A6, UAP1L1, TBC1D17, GDAP1L1, PADI2, STRA6, CREG1, GREB1, ABCC2, TCF23, TMEM179, NWD1, FBXO24, VTCN1, PSMD4, LPIN3, AGFG2, TMEM192, DUSP4, HEXA, ABI3, SLC6A7, PCDHB12, GSTA4, GLP2R, HMOX1, PLIN4, RENBP, FRAS1, ACY1, DUSP1, GET3, SH3TC2, EPM2A, RNF183, EPB41, GSTO2, EEF1A2, PROCR, CTSD, CTSA, SQSTM1, GSTM1, HMGCS2, TMEM202, WNT9A, TMEM158, PRKAR1B, GGA2, UFSP1, ARHGAP45, VGF, CADM4, FLCN, TRIM29, CRISPLD2, TNFRSF9, CD300A, CRYAB, ANGPTL6, LRP8, COMTD1, HRC, MMP10, CD300LB, TRAPPC2L, GLMP, MOCOS, SLC66A1, TREM2, HEXB, SRGAP1, MVD, ATG9B, PSTPIP1, PRR13, DUSP3, ABHD6, TDRP, DPP7, GSTA1, LRRC8B, GRAP, ITGB7, B3GNT3, MEP1A, KLHL21, SRPX2, SDCBP2, DHRS3, PSMB3, CSDC2

Column: PTR-40-6154-s001.xlsx-Sheet1-Unnamed_138
Genes (1467): PLB1, UCP2, MFSD12, SLC25A1, SLC38A7, NUDC, CIAPIN1, CDPF1, GNPTG, SORCS2, SLC25A26, KRT76, ATP13A2, CADM4, CREB3, DEPDC7, H2BC14, CUTA, FEN1, RPA2, SGPL1, GPC1, LTBP1, ASB4, NEURL3, LETM1, EMC6, NR1D1, MRPL57, CFAP74, SUMO3, C1QTNF1, WDR89, NAT9, RIOX1, ALDH3A1, MINDY1, LAPTM4B, EMILIN2, GPAT3, SLC25A39, NUDT9, CARD14, MRPL44, LVRN, SDF4, SHLD1, SNRNP40, DYRK3, SEPHS2, POP5, MLX, ADH5, SOD1, CNGA3, PTGIR, MUL1, SURF6, KRT8, ASL, NPM3, ATP5F1E, REX1BD, TMEM192, CTDP1, RECQL4, TIMELESS, TMEM158, ICA1, BOLA2, RBM42, ARL6IP4, PLIN2, TMEM203, PRKAR1B, TBC1D17, ISYNA1, SNRPB, LAYN, DOHH, EXOSC5, MVB12A, PTGS1, PNPLA2, DDX39A, DRC9, AGRP, UFSP1, SWSAP1, MAMDC2, GCH1, TEDC1, PYCR2, THAP4, LGR6, HYOU1, RENBP, THAP7, MED24, BDKRB2, MOAP1, TUBA4A, ETHE1, KLF11, CEMIP, DNASE2, CYSTM1, XDH, SDHB, ALOXE3, ABHD12, ABCC2, DDX41, SRP14, SLC16A5, NOLC1, H2AC19, UMPS, SNRNP25, GPRC5A, RNASEH2C, MRTO4, ALKBH7, MAD2L2, COA3, LIMK1, MUS81, KLHL21, UQCRQ, PET100, RPS27L, HAGH, DPCD, RMI2, WRAP73, FMNL3, H3C15, TMEM198, GALNT11, FCSK, ADCK5, DGCR8, NUDT1, MED29, BCAR3, IL18RAP, TESK1, COPS9, DHRS3, HMGA1, ATP5MC3, POLR1C, AVEN, ABT1, NKAIN1, FBL, TOM1, CHD1L, GCLC, PDF, INO80B, NDUFB1, TBCD, REEP6, RAB31, NME2, FOSL1, DTYMK, DUS1L, PGP, ITPA, RHEBL1, SLC35B2, MRPL38, TRMO, SMYD4, IRAK2, DAGLB, MCM6, YKT6, IBA57, IL36G, RNASEK, TRNP1, SMU1, KATNB1, ALDH9A1, KLHDC4, DHX37, CRYAB, GSTA3, TMEM101, RBM15B, TTLL12, BRF2, BIN1, POP7, FGD3, RXRB, NCKIPSD, CD14, SLC22A23, MCM10, TYK2, NOP2, FKBP5, CBR1, ATG9B, PSMD2, CDCA7, SPTBN4, ASPSCR1, FARSA, SLCO4A1, ABCF2, TMEM119, FAM174C, VARS1, ACAA2, NR2C2AP, IER3, TMEM37, MCM7, SDCBP2, OSGIN1, RFC4, MREG, PSCA, ATOX1, ALAS1, INKA1, POLR2F, GSDME, ATP1A1, QDPR, CHMP1A, CYB5A, POLR1A, BLVRB, MRPS30, RMND5B, METTL13, HMGCL, APBA3, MTFR1L, MED22, MTARC2, MRPL27, SLC33A2, KIFC3, ABHD4, TGM2, PSMC1, BRMS1, MTX1, CMSS1, PTRH1, DTNBP1, IL4R, GALM, SELP, RAP1GAP, RRP12, GTPBP3, TFPT, VPS72, MED18, DNAJC12, CNPY2, CREG1, GSS, CD300A, GTPBP1, MRPS18A, IMP3, EFTUD2, RPP21, TNFRSF9, VPS51, LRWD1, PTGES, FXN, GNS, DNPH1, OAZ1, MRPS12, PITPNC1, SRGAP1, VGF, MMD, SPSB2, E2F2, ALPL, DRG1, FSD1, ATF6B, KRT17, RNF183, CAD, XYLB, ARL4C, CCDC142, OGDHL, CHAF1A, MTHFD1, RHOBTB2, GAA, SAE1, NOMO1, GOT2, KCNAB2, SMCO4, CDK5, ATP6V0C, CHPF, SLC20A2, PSMD8, POLR2J, BID, CAT, DDX28, IL12RB1, TECTA, ABHD8, DYNLL2, ATAD3A, NFATC2IP, POLR1E, QPCTL, TMEM38A, SLC15A4, ZFPM1, WDR5, MED27, SERPINE1, PLAUR, CLTA, ELAC2, EEPD1, RHPN2, RAMP3, PARS2, PSMD3, ATP1A3, UQCC3, CTSD, ENKD1, GPR137B, MRPL45, SERP2, EEF1A2, NOC4L, DUSP2, ARFGAP2, HTRA2, EIF1AD, DDX54, MPZL3, TIMMDC1, KRT14, FRMD8, PWP2, CLPTM1L, PAQR7, SLC16A11, POLR2A, GDE1, MYDGF, PLIN4, AHSA1, B3GALT4, CTSL, TWIST2, INTS5, OGFOD3, SETD6, PEPD, SRXN1, TNFRSF1B, MAFG, FAM53A, EPPK1, AMPD2, CLPP, MED17, TUBG1, ARMC6, DPH2, M1AP, NUDT22, PPARG, GDNF, EEF1AKMT1, ZMYND19, ALPI, TIMM8B, BAX, DEDD2, SCAND1, RPN1, CMKLR1, LZTS2, TNFRSF12A, EPB41, TIMP4, TOR1A, DHDDS, SLPI, COQ7, ZC3HC1, RPL39, MCM3, ANGPTL4, INSYN1, PANX1, CIAO3, ERCC3, RHOD, EIF2B4, CCDC51, TMEM14C, SBK1, OSER1, THOC5, ELFN1, LIF, BLOC1S3, GLMP, STUB1, PSMC2, PADI2, RPP14, NOA1, WDR62, MRPL41, RPS6KA4, ZMAT5, CTU1, TSEN2, SACK1H, CCL24, BRI3, NOP9, SPSB3, PSMC5, UBAP1, ENDOU, CDK2AP2, WDR18, TUT1, HEXB, WBP2, IL17RC, VCP, AARS2, SNRNP35, EIF3D, TMED1, SLC39A4, SDHAF1, ISCU, ECSIT, PRRG4, PDK4, VAT1, PSMD9, ARHGAP45, MARS1, UBE2O, VAC14, PVR, COASY, BAMBI, PPA1, SLC48A1, MRI1, BOP1, TXN2, NXT1, POMP, UVRAG, LAMP1, TIMM22, NWD1, MYO16, RBBP4, PHETA1, SMG8, TCF23, IL33R, GDPD1, CHPF2, DUSP3, TBCB, PPM1G, COL14A1, AHCY, NUBP2, HOMER3, UBAC2, NDUFS8, UCK1, ASF1B, ATP23, LMNB2, TMEM248, EIF3B, CITED1, CHID1, RBKS, AVPI1, FLYWCH1, TXNRD2, MDH2, RCC1, SLC35E3, AP2A1, BCKDHA, SMIM12, TRMT6, PMF1, MRPS6, METTL26, GRN, GSR, HYAL2, ITGB2, SYN1, LENG9, WFDC3, WDR46, PSMC4, SLC52A2, MOCS3, DHX38, WDR73, DCTN3, CTU2, MEAK7, MCTS2, PGPEP1, DDT, COA7, JAKMIP3, DMTN, CSTB, COMMD2, NME3, LIPT2, PSMD11, SCARB2, DDX56, GBA1, JAGN1, SF3B5, HSPE1, SGSM3, MRPS21, GSTA5, CENPS, MRPL28, TFAP4, HSPH1, NDUFB2, ADPRH, CDCA5, ATP6V1F, DIPK1B, GEMIN4, MCRIP2, TINAGL1, GADD45GIP1, DNA2, FKBP4, TMEM208, PSENEN, DLK2, TOMM20, PEBP1, MAD1L1, COMMD4, SUDS3, SLC27A4, INTS11, CHCHD2, GTF2H4, TATDN2, TIGAR, LRRC61, FAIM2, HMOX1, ADAMTS7, DHPS, CBR3, WDR55, PRR13, CTSK, FBXO2, RPS19, NELFE, SLC15A3, PLCD3, LRRC59, AARSD1, DNAAF5, ZNHIT2, SIRAL1, DPP7, TARBP2, SPG21, ITPRIPL2, TMEM109, RRP9, SLC35H1, PSMB7, FUCA1, UBTD1, GNMT, TK1, MTFP1, ANGEL1, FGF21, NDUFA10, MRPL3, PRDX2, COQ6, TIMM13, GNPDA1, MFGE8, PPDPF, GFUS, GRTP1, BOD1, CPT1A, GCN1, POLRMT, PNKP, NPRL3, PARP1, OGG1, WDR74, LSM2, RETSAT, UBL7, ATP8B3, B4GALT7, SLC45A3, SLC10A3, MRM2, SPG7, CSRNP1, TIMM50, MRPL4, SLC40A1, FAM50A, OTUB1, TTC39C, SLC16A10, SDF2L1, BOK, PRDX1, PEX11A, LRRC14B, PSMA2, ACTL6A, MRPS28, TACO1, PRTG, GNB1L, PDCD2L, CDC45, SLC6A7, GPX4, NDUFS7, TSPAN5, ATP6AP1, NEURL2, MRPL51, DPM3, MOCS1, PITPNM1, PSAP, DCTPP1, RAN, CFAP298, PSMB4, B3GNT3, PARVB, VMA12, MOCOS, NEU1, CCT3, DNAAF2, PPAN, CCDC124, POLR2E, DGCR6, SLC25A33, SIN3B, TUFM, LIPA, TEX2, PIM1, TBXAS1, TMEM120A, PPP1R14B, ATP5ME, RNH1, CNDP2, AMIGO1, AMPD3, ATP6V1B2, POLD1, DUSP28, ABCB6, PUS1, ENTPD5, LGALS3, THG1L, APRT, CHCHD10, CD151, NOP16, PRR7, DTX4, EEF1AKMT4, GFER, SHQ1, TREML4, NDUFAF8, MRPL20, AQP3, CHD7, SAP30L, DIPK1C, LAMTOR1, SLC1A2, FBXO6, TNFRSF21, UQCRC1, POLR2H, NELFCD, PSMD13, MRPL10, GALC, FEM1A, MRPL52, RCE1, PLPP2, NES, RNASEH2A, PFDN6, DBP, EIF2B5, LEMD2, ZNRD2, UQCR10, SMG5, AKT1S1, CAMK2A, PIK3R5, IFRD2, CD320, PSMB5, TIMM10, EHD1, SART3, MRPL46, GREB1, ADGRA3, RETREG2, SLC5A6, JRK, MON1A, CDH24, MYL6B, GTF3A, WDR93, MYBBP1A, MRPL34, PRICKLE4, SNX11, SLC12A9, DNAH6, HSDL1, MRPL22, ECH1, BCL2L15, CLCN7, KAT2A, CCL8, NDUFS3, HSPBAP1, COMMD5, NOP10, ADRM1, VPS18, SPR, THOP1, BATF3, MRPS24, TPGS1, DHRS7B, RPS19BP1, TOB2, EIPR1, MRPL58, NQO1, GRHL2, THEM6, QRSL1, GLUL, PHOSPHO1, HAUS8, EXOC3L4, MRM3, EID2, PHC2, PDE2A, GPS1, PIN1, PTH1R, DDRGK1, SNRPA1, MRPL43, BAG1, METRN, EXOSC2, SCARB1, STRA6, SRPX2, MMP10, CLN8, FARS2, RPUSD3, MICU1, TRMT2A, MRPL55, TCIRG1, BRME1, HSPB8, GSTM1, DPH1, KLK6, USP39, OLFM1, ZC3H10, KLK10, KANSL2, MRPL16, OVCA2, TMED9, COL7A1, GRK6, ADCK1, NUDT6, ORAI1, CACNB3, ASGR1, ALG1, VPS33A, DUSP1, NDUFS6, NDUFA11, COPRS, PPT2, DEF8, PSMA5, COA6, CCDC107, P2RX6, KDSR, ZXDA, AP2S1, U2AF1, NAGPA, PIR, PLXDC1, EPS8L2, ARC, RDM1, TWNK, NIP7, TSSC4, OGFOD2, SLC66A1, PYCR3, PRPF19, TONSL, FER1L6, SLC35D1, TSKU, SEMA4D, UBE2T, SCAMP3, TMEM147, TSC22D1, PSMD5, AMDHD2, MRPL11, CLPTM1, SF3A2, SHANK2, RFC3, UQCRFS1, ATP6V0E2, SCO2, IMPA2, NDUFB6, TRAPPC2L, MFSD1, SLC11A1, EIF4G1, CTSW, ORC1, ZNHIT3, AIP, GBE1, SMARCB1, NR2F6, SNX15, RDH13, PSMC3, BOLA1, PCBP1, SERPINA9, HGH1, CTNS, PSMA7, RPS16, ANGPT2, YJU2, BBLN, SLC61A1, HINT1, PRPSAP1, CLCA2, RAB20, FOXF2, PKP3, PSMG3, PRKCSH, ACOT13, ROM1, RNF157, ME1, NAGLU, PLET1, DUSP4, PHB1, S100A3, MRPS11, HDHD3, SHKBP1, PEF1, GABARAPL1, PDE1B, SLC25A10, PRPF31, THOC6, CISD3, TBL3, LIPE, TOMM22, YRDC, CYTH4, PSMD4, HEXA, HPDL, DDX23, MAP2K2, RPL7L1, OBSCN, COMMD9, MRPS26, NTMT1, SLC8B1, CHAF1B, CD93, OTUD3, TMEM238, LCMT2, NUP93, KTI12, SAYSD1, GSTO2, SMDT1, NDUFB7, PLBD2, IL27RA, PRDX6, CCDC92, COX14, SLC39A11, PSMD7, ADORA2B, LRRC4B, CYP2U1, CLBA1, NUDT15, TGM3, INTS1, AOPEP, LRRC14, CDC6, ITGA7, ACOT1, GPATCH3, TNFSF9, ATP5MC1, PAFAH2, SLC16A13, TYMP, ATP6V0B, DUSP12, BYSL, PARL, DNMT3L, LOXL4, POR, TRMT61A, TOR2A, UAP1L1, PES1, ADSS1, NEDD8, H2BC12, IFI30, SMIM26, NUBP1, ITGB5, LRRC8D, MRPL17, ITGB7, NYAP1, ALS2, SEC13, COG8, UPP1, DHX8, FASTKD4, DGKZ, OGDH, HSPBP1, TSFM, BMP6, HDAC6, RPLP2, USP20, NDUFS2, GIPC2, MRPS18B, NDUFAF6, TCOF1, SORD, NUDT8, GCLM, MARCHF10, PRUNE1, FAM221B, TXNRD1, HOOK2, RAE1, TLCD2, USP5, CCDC85B, SLC25A44, NUP62, WDR81, MRPS7, IGFBP4, SLC35B1, ETS2, DGAT2, GPN2, PPIP5K1, FRAT2, HAUS4, TRIM63, TAF6L, RPL8, RCC1L, AAR2, AUNIP, SGF29, MRPL14, TREM2, ACY1, VPS11, SMOX, ACSBG1, GRAP, PGD, CTSB, TMEM202, GNGT2, COX19, ALAD, KRT16, GRWD1, SERGEF, GGACT, POLR2L, AQP5, RPS6KA1, ATP8A2, NFKBIB, GRPEL1, SNTA1, POLDIP2, CCNE1, MTLN, PSMB3, RTN4IP1, FDX2, CTSZ, ATIC, POLR2I, LRFN4, NDUFV1, LONP1, DPEP1, CALR3, GSTA1, CSF1R, E2F1, MAPKAPK2, RBM38, PHF5A, NOL6, PLA2G6, ABCA7, UPK3BL1, MAF1, EIF6, MFSD11, TAMM41, MMP3, F8A1, SLX9, ABCC4, CYC1, SUCLG1, NLE1, ABTB2, PTTG1IP, TP53, XPNPEP1, TXNRD3, NDUFB9, SDHD, TMC6, IGHMBP2, NFKBIL1, MED28, UNG, TALDO1, EDF1, UQCC5, FOLR1, EIF3G, RITA1, DPH3, PMM1, NRXN2, NDUFB8, PXMP2, TAF10, PITHD1, LRP10, CISD1, DHX34, ALG3, ZDHHC18, AP1S1, SCRIB, FDXR, FTH1, PEX16, LAMTOR4, TYRO3, ARHGEF10L, ATP13A4, GCSH, EXOSC4, TMEM160, CHTF18, UFC1, CCT7, FAM180A, TMEM150A, MRPL53, SAMM50, GUK1, ERH, VWF, CD300LB, GSTO1, CDT1, UQCC2, GSTA2, TOMM40, ARL14EPL, PKD1L1, SNX8, NPLOC4, BLOC1S4, HMGCS2, AMFR, UROD, RUVBL2, FLCN, BUD23, RUVBL1, DCTD, NYX, MRPL12, FMC1, PARD6B, ALYREF, NECTIN1, TOMM40L, GUSB, SEC61B, NME1, MPV17L2, SLC25A5, SLC17A5, GSTA4, RND2, GET4, SLC19A1, SRM, MCAT, MAOA, CNPY3, APEX1, CHEK2, PDCD2, PRMT7, SNF8, ANKRD9, MSMP, CD63, FTL, PSMB10, ENDOG, TDRP, NOC2L, RELT, ABI3, HGSNAT, NCBP1, HAVCR2, EIF4A3, ARHGAP22, SLC26A6, MCM5, ZDHHC14, POLR1B, POLA2, ZNF394, DUSP9, ADPRS, MFSD6, TTYH2, MROH1, CLDN15, ZSWIM7, BPGM, KLC4, ASIC1, MARK1, CDC37, UNC45A, PSMG4, MAP1LC3B, SLC35E4, CIB1, MRPL36, RANGAP1, MIEN1, CRELD2, AOC1, NOL9, MIGA2, RABAC1, ATP6V0A2, KRT5, ATG101, GSTP1, CUEDC2, DET1, MPC2, PTGES2, CCDC22, NOS2, CD68, PITPNM2, CYP26B1, TMEM86A, TRIM27, FBXO21, EPHX1, GGA2, AEN, ABHD6, ZBTB17, TEDC2, BAP1, SQSTM1, MPI, GPN1, PARK7, H2AJ, MCRS1, ANAPC7, SLC6A8, TEN1, DRAP1, MGAT4B, LRP8, TXNL4A, CCDC86, PROCR, SLC25A20, GABARAPL2, CDC34, FAM220A, COG1, NHEJ1, SPNS1, SNRPD2, RPA1, ENTPD6, SRPRB, UBC, CGREF1, HEATR1, NDUFA9, RPLP1, RAB34, GET3, MEP1A, UBE2G2, ELOF1, PPP1R35, TMEM179, SLC43A2, IL1A, SUMF2, B3GALT6, CNBD2, TBC1D2, FBXL15, MRGPRE, ST6GALNAC4, ACADS, TESMIN, HSD17B4, SLC39A7, NPR1, ZPR1, FIS1, SLC46A1, NDUFC1, GLA, TYW1, HSPA1A, HLF, NINJ1, EPDR1, GLRX5, ACADVL, ABCC1, PLEKHO1, CFAP161, DDIT4, RPS29, TAF1C, NHP2, SLC20A1, MRPS16, DOLK, ACADL, MCM2, COX5A, PSMB6, RAB5IF, COMTD1, PDXK, SHMT1, GTF3C5, PRKRIP1, ABR, PTPRN, MPP1, FUCA2, SQOR, INPPL1, SF3B4, L3MBTL2, CEBPB, CXXC1, SUMF1, ESD, KAT14, SRMS, NDUFA2, SSNA1, DHX30, SAC3D1, PTP4A3, HSD3B7, RBM19, SMYD3, SYT7, FGFBP1, FGFR1, MRPS34, ASTN2, PHLDA1, TAFA5, CTSA, EIF5A, TNS4, H4C8, NME6, ANKRD33B, ETFB, FZD7, ARHGAP44, SSTR5, PRMT1, TMEM132A, CLPB, RAB43, H2AZ1, SLC22A5, POLR2G, GEMIN5, MRPL2, LARP6, TEX264, PINK1, TMEM141, MSANTD3, PPCS, SENP3, OIT3, GPANK1, NSMCE1, ZFAND2A, NPC1, ADA, PRSS16, TOMM5, VPS37B, EIF1, SLC6A9, NDUFA8, C1QBP, NOTCH4, CHCHD4, LAMC2, PLEKHM1, CELSR1
